Paper: PMC10246392 (part 2 of 4)
Gene lists read by software from the paper's tables and supplementary files (Rummagene). Names were converted to human gene symbols, whatever the organism studied; row order is not kept.

Column: 12915_2023_1613_MOESM4_ESM.xlsx-TC_sub_marker-gene
Caption: the differentially expressed genes (DEGs) in these 11 clusters (Fig. 2C and Additional file **4**)  Additional file 4: Table S3. Differentially expressed genes of different tenocyte subcluster
Genes (2384): ATP5MC2, ASPN, MYLK, PDLIM3, PTGFR, COL2A1, MRPL23, TRIM29, RRAS, IFT43, GAS6, ID3, AIP, FOS, EBPL, NEBL, WWP2, EPHX1, ZNF503, GTF2H5, ARFGAP1, RPLP0, UTRN, PTGFRN, ZNF703, CLPTM1L, MCL1, NIBAN2, NT5DC2, RPS29, TUBB6, PLK3, FGF7, ASS1, RND3, CCDC71L, NOP53, MIA, P3H4, ARRDC3, BMP1, NDN, PLAC9, TUBA4A, ANO1, CBR3, PFDN1, TPM4, LRRC75A, GOLM1, PREB, SLC39A13, IL16, HMGN3, SFRP1, SNU13, GTF2I, PHB2, GALNT16, MYLIP, FIS1, RPL31, SCIN, SOCS3, STEAP4, DKK3, COPB2, RPS27L, NDUFS5, COXFA4, OLFML2B, NNMT, EIF2S2, EIF1AX, P3H3, ZFP36L1, IER3, RPL22, TBCA, RPL10, RPS26, SEMA3D, CCDC152, HES1, YY1, UACA, DUSP14, WTAP, CA9, MRPS18C, PAPSS2, SMOC2, SLC39A6, YWHAB, HSPG2, PSMD8, ADAR, CBX6, RPS16, TIPARP, TPCN1, ATOX1, GBA1, PTEN, DNAJC19, SERTAD4, POSTN, ECE1, CAPN1, CALHM2, MZT2B, SLC39A7, PGK1, CCN1, MMP3, IL6ST, SCARB2, GLUD1, MUC1, SETX, PSD3, TMT1A, TMEM256, FOSL2, SPAG9, GYPC, SH3GLB2, NTN1, SUMO2, HAS2, ITGA11, STK24, IFITM3, GBP2, TMED2, SRP14, TTC3, PNP, CHCHD5, TBL1XR1, U2SURP, ENO2, IER2, SLC38A10, CA5B, PXYLP1, SNRPD2, KLF10, RARG, CCNI, COL1A2, MXD4, UROD, KRTCAP2, IFITM2, DHPS, KDELR3, PNPLA2, COA5, SREBF2, TMOD3, FGFRL1, LUC7L, THBS2, TIAM2, IRF2BP2, TXNIP, NDUFA2, SPRY1, MEF2C, CYP1B1, PTH1R, EAPP, SRPRA, YBX3, SLC20A1, ATP6V0D1, ADAM12, HBP1, GSTP1, GAA, NCOA7, PKM, FAM177A1, F5, HEG1, PSMA7, HSPA1B, FOXO3, LAMTOR5, PDGFRL, ACTN4, FLNA, APP, TUBB2A, KMT2E, STAT2, GPX8, NDUFAF8, RPL26, CRLF1, CYB5R3, RBP4, MALL, TSHZ2, UGP2, MT-ND4L, MRPL11, ATP1B1, ANXA6, TGFBR1, TMBIM1, MICOS13, KIF22, MICOS10, NEK7, PSMB8, COL5A1, HTRA3, PRELID1, EIF4A1, PDGFC, COL8A1, REX1BD, WDR74, CYTL1, ANXA1, BHLHE40, RPL9, CD59, MGMT, PYCR1, SEC62, TMEM14B, EIF3L, ZBTB21, CMYA5, COL6A3, KLF6, CD82, MLLT6, COPS2, PODNL1, PPDPF, TUBB4B, PCBP2, PSMB9, SRRM1, LAMA2, SNCG, ETS1, TAOK1, BPNT2, SNAI2, CNBP, DCN, MT-ND1, CYP27C1, FNIP2, ARID5B, VDAC2, MEDAG, TIMM13, WWTR1, SSR3, PRR13, RPL6, SKIC3, MVP, LAMA4, FAM53C, EIF4A2, RPL13A, PREX1, YIPF3, DDIT3, SCP2, IBSP, MAPKAPK2, PLTP, SDF4, HLF, RBMS1, CSRNP1, RPS4Y1, CYP4B1, PTPRA, SRSF2, CNIH4, RPL18A, TRIM47, FUT4, ATP5MC1, SPARC, CCDC88A, LRP1, HSPA6, PKD1, RARRES2, RRBP1, NONO, RORA, YWHAE, GPX3, TPP1, IFI27L2, ARHGAP21, CCND2, ANG, CMTM3, CYGB, PRDX2, TGIF1, ANKRD36C, RPL27, ALKBH5, CDC42EP5, HAPLN1, ECM1, ARHGDIB, ARF5, VMP1, HSPE1, C1QBP, SIL1, MAN1A1, CCDC80, NFIA, DRAP1, ANP32B, RETREG1, SF3B5, GOLGA4, FKBP2, YWHAQ, TRIM8, NICOL1, ADIRF, AIG1, NOP10, NUCB2, THBS4, ANKRD37, SH3BGRL, TMEM14C, GALNT15, PPIC, ZNF428, NTN4, PCMTD1, AKR1B1, FLOT1, RCN3, GALNT8, PTPA, XPOT, FMOD, FKBP9, YWHAZ, NXT1, SNAI1, HP, ATP6V0E1, GALNT7, EIF2S3, LGALS3BP, EFHD2, EIF4EBP2, EBF1, SLCO3A1, PHF10, TMEM208, CKLF, SNRNP70, RBPJ, SLN, MKNK2, PROCR, MAPK1, ENPP2, NME1, COX7C, PTOV1, ABTB1, RPL37A, PPP1CA, UQCC2, RNF19B, SWAP70, MRPS21, COL11A1, SRPX, EPRS1, SMIM7, IGFBP5, PLP2, GRN, PLD3, NUDC, RTN4, GLS, KDM6B, DDT, RPS4X, SNRPF, NUCB1, EGR1, PTGS2, MRPL51, COL14A1, UQCR11, GBE1, ADD3, EHD2, NID2, PRRC1, WLS, SYNE3, COX6C, MYL12A, NOP56, SULF1, PRELP, AP2M1, EIF4A3, WASL, GAS2L1, PHB1, MT1G, RPL5, NEU1, EIF1B, MAP1LC3B, SAT2, SCX, SF3B1, FAU, AZIN1, PER1, NFIB, AEBP1, BRI3, INHBA, RNF24, PSMC5, PABPN1, TSPAN3, COX8A, CSGALNACT1, GSTM5, CCDC3, RGCC, SUSD5, COL4A2, PLXDC1, TGFBI, MARCKS, XYLT1, RGS10, SELENOH, RPL34, CLTA, RPS20, NABP1, PTN, TYMP, CXXC5, THBS3, RPS10, HINT1, RPL18, C5AR2, BLOC1S1, RNASE4, ADRB2, CADM1, SCARA5, RAP1B, ATP10A, CAST, SECISBP2L, LDHA, STOM, ITM2C, ACTR3, IBTK, NHP2, NDUFB4, UQCRB, ATP1A1, EHBP1L1, RPS15, GLMP, TRIM28, CMC1, TSPO, EIF5A, MEGF6, LRPAP1, B4GALNT3, NDUFB2, TERF2IP, CARD19, RPS8, GSTO1, H2AJ, RPS18, CD151, CCT4, RTL8C, ARGLU1, HSP90B1, COL11A2, CAMLG, MYL12B, TIMM8B, PALM, DHRS7, ASAP2, CBX3, PIGT, CTBS, CSTB, HYI, CILP, RNF145, ACTG1, CCNB1IP1, SLC16A10, RPL35, PLXNB1, RSRC2, HSD17B10, PSME2, FRMD6, NPM1, IARS1, ARF4, SEC23A, RHOC, CD34, HIP1, TNS2, ALDH18A1, CHI3L2, MRPL18, BDH2, HNRNPH3, ZFHX3, TOB1, TMED3, TMED9, FKBP10, PLAAT3, VDAC1, NFIC, VASN, BGN, OCIAD2, SLC25A6, MYOC, SNRPE, PLOD2, ZC3H12A, PDPN, BZW1, PHPT1, MDFI, LOXL1, MACF1, NUPR1, CUTA, ASXL1, CITED2, COX4I1, PGM2L1, OSER1, UNC5B, PCF11, ITGAE, ATP2B4, C14orf132, MGST1, CHCHD2, UQCRH, RPL10A, GDI2, YME1L1, PTPRF, PPIA, SLC29A1, SGCA, PRKCZ, NAP1L1, CST3, NRP1, SSBP1, PLIN2, YPEL5, FUNDC2, PPP1R18, NDUFB10, NOTCH3, DYNLT3, BEX3, USO1, PAM, NFAT5, THRAP3, CFL1, FGFR1, SNED1, TAF7, RAPH1, ADGRG2, CADM3, ADGRE5, COPA, GNB2, ARCN1, ZBTB7A, STK26, PLAAT4, CCNDBP1, COX14, CBX7, MAT2A, HAPSTR1, EIF4B, MT-ND2, KCTD12, ARPC4, LHFPL2, TGFBR3, PEA15, GCC2, S100A13, LAMTOR4, RPS11, PKN3, MYL6, EEF1D, P3H2, CSRP1, MT1A, CCPG1, NUCKS1, PTGIS, LAMTOR1, FOSB, HSPA2, CCN5, JUNB, GOLGB1, HADHB, PRDX6, MFAP2, SNX6, BLVRB, TMEM43, REV3L, DNM1, PFKP, MT-ND4, HMCN1, BBLN, HSPD1, FGF18, SPATS2L, CAVIN1, HSPB2, RPL36, TPM2, LY6E, TRMT112, DCHS1, CCDC85B, JAM3, SMDT1, INF2, SERPINA5, ANKH, NR3C1, YBX1, MRPL34, SMC5, BNIP3, CTNNA1, TMEM167A, DEGS1, ECRG4, ADAMTS5, ACBD3, PRDX1, CCN4, ASAH1, ATP5MK, TRAPPC1, PPP1R15A, IRF1, PREX2, CLMP, POLR2J, CTSB, SET, FBLN5, MFAP5, SFRP4, P4HA2, SLC16A3, PHLDA2, SNX3, EEF1A1, PNRC1, DNAJB6, PTPRD, LTBR, NR1D1, POLR2L, LRRC59, NID1, SLPI, AQP1, MCRIP1, SLC35F6, NDUFA13, IGFBP4, UBC, RNF181, RGS2, LMAN1, RPS28, COL6A2, DNPH1, H2AZ1, TIMP3, PRCP, ZFP36, COXFA4L2, HEXB, AOX1, FCGRT, LMF2, ALPL, UBB, XRCC6, FN1, RPS23, LGALS3, CHD1, FTL, NDUFB7, SBSPON, FAM180B, ANXA2, DBI, PCED1A, MAML2, RPS2, ABCA8, SLC25A36, STMP1, SBNO2, PPP1R14B, COL18A1, MED13L, TRAM1, P4HA1, ATRAID, ID4, COX6A1, ARF1, VOPP1, PC, SERTAD1, MTCH1, LUM, ID1, COL5A2, TMA7, TP53I13, SRSF3, CYBRD1, P4HB, RBBP6, EIF5B, RHOA, RCN1, TREM1, SERBP1, PLCD3, DIO2, LMNA, RHOB, ANGPTL7, CDC42SE1, ZFAND5, GNAI2, RAN, SLIRP, RERG, THY1, SAP18, IL1R1, C11orf24, DYNLRB1, VCL, ITGAV, GAS7, AOC2, ITPR3, H3-3A, PFKL, TMED10, PLXDC2, ZNF106, PTPN11, UGDH, TGM2, ZCCHC24, ATP6V1E1, DYNC1LI2, SLC16A7, ZNF593, ADAM33, SYF2, CFH, LBH, VKORC1, RASL12, RAMP2, YPEL3, TCP1, INPPL1, LTBP4, CYTH3, RPL24, PLAU, PSMD1, IGBP1, C3, CELF2, ANKRD11, NKTR, PFKFB3, KIAA0040, MT-CO2, CHST3, SMPD1, HEBP2, SOX4, AKAP9, LXN, CAPNS1, SEC24D, ANAPC11, PPP3CA, RPL29, SERTAD2, ZFAND2A, COL15A1, IMPDH2, TRIP10, CISD1, CD302, TUBA1B, PID1, DPP7, SLC2A3, RPL35A, KANK2, CHD9, ATP6AP2, RPS27A, MMP14, OST4, DMAC1, DNAJB1, YIF1A, RHOBTB3, VEGFB, CD320, ERLEC1, ILK, HLA-B, COL8A2, FIBIN, COX5A, HCFC1R1, SRI, ITGB1, ATRX, SSR2, THRA, AOPEP, FOXN3, PPIG, PABPC4, RACK1, NDUFS4, C7, F13A1, POLR2F, CKAP4, GADD45G, BST2, C5orf15, STEAP1, GNB1, GDI1, CPXM2, DDOST, CDK5RAP3, HSPB8, NGEF, USP34, TMED4, SHC1, TIMP2, RAB34, CD44, MAN1A2, TPR, SMIM14, MGST3, ILF3, RBM39, REEP5, TNS3, HSPB1, EIF3K, MIEN1, SRSF10, KIF13B, RPS19, RPS19BP1, AGTRAP, ENG, GABARAPL2, HDAC5, ARHGAP5, PDLIM7, ELOB, CSNK1D, SLC9D1, KCNMA1, CHD4, DYNLL1, USP22, ARPC1B, BAZ1B, MDM4, CHCHD1, FAM20C, SRM, RPS17, RYBP, HBEGF, STEAP3, ITPR2, RNMT, CHID1, NDRG1, EMP2, HAS1, MAMDC2, DCLK1, HECTD2, ISCU, RBM6, WNT11, DPY30, GOLM2, SCOC, IGFBP7, DHRS3, ATP5MG, SSC5D, CALM1, DDR2, IGFBP6, SERTAD3, RPS25, HNRNPA1, DNAJB4, LDHB, SMAD3, VAT1, C1orf56, BOD1L1, MYL9, CAPZB, HTRA1, PDCD5, PPP2R1A, MYO6, RPL3, CAV1, VPS13A, LAGE3, GANAB, FARP1, C12orf57, COL3A1, APOE, S100A10, RBL2, ROMO1, CZIB, XRN2, VIT, FAAP20, EPAS1, BCLAF1, PHF14, MYDGF, TGFB1, MT1E, AMOTL1, CAPS, GSDMD, SOD2, CP, EZR, AKR1C2, CKS1B, ST13, DAP, MPZL1, DDAH2, SGK1, CRTAP, MRPS6, SORBS3, INSIG1, CHST6, RNH1, P4HA3, RPL13, HIF1A, TRPV4, PIK3R1, TMEM123, IFRD1, ACAN, COLEC12, IFITM10, EIF3F, PLA2G2A, DBN1, CTSF, SIPA1L2, LAMB1, LOXL2, RPS12, MT-ATP8, IVNS1ABP, CBR1, NDUFC2, UBE2D3, LENG8, IL6, LAPTM4A, ARL6IP5, ZBTB16, TNFSF12, DARS1, LAPTM4B, HIC1, IFNGR2, ERP29, ANKRD28, SOD1, EDIL3, RSL24D1, CSDE1, A2M, SRPX2, GPRC5C, ATP5MC3, DCTN3, TRIP11, TENT5A, PRKCSH, MRPL43, RBM7, ADI1, CRYAB, NME4, KCNK15, MPDZ, RNF213, ATP6V1G1, IFNGR1, SULF2, CD9, NRBF2, AK4, PSMG2, POLR2I, EML1, TSPYL2, TCEA1, SELENOM, CTHRC1, MYO1D, MTSS1, KGD4, CASP4, PBXIP1, PIEZO1, TBC1D2B, PSMA4, CDKN1C, MINPP1, WARS1, PTMS, PDLIM2, RAD23B, NDUFB9, FKBP8, JMJD1C, GOLGA3, CALU, HMGB1, SLC44A2, CYP27A1, MORF4L2, MTLN, MAVS, TMSB4X, GUK1, ELL2, OMD, RXRA, FGFR3, LEPR, PCDH18, RASD1, DNAJA1, CEBPD, HNRNPA3, SAT1, SUMF2, IER3IP1, RNASEH2C, IRS2, WDR1, SLIT3, UQCRQ, DGUOK, ADSS2, MXRA5, COL27A1, PAPSS1, SSR1, FGFBP2, RNF130, COL5A3, ATP5PF, SRSF5, VGLL4, MXRA7, NRN1, BICC1, PLK2, FXYD5, DPP4, RHOQ, CREBRF, VWA1, EIF3A, ALKBH7, COL9A2, RPSA, FOXC1, HM13, LRRC32, TMEM176A, CRIP2, GSTK1, HEBP1, C6orf62, LIMA1, TFPI, CMIP, POLR2K, FZD1, SERPINB6, C1QTNF4, C1R, SH3GLB1, ANKRD35, BPTF, CD109, LVRN, PPP1R3C, BSG, DLC1, UBE2Q2, KCNK1, CLEC3A, SCARA3, SEC61A1, PNKD, AGT, PDGFRB, TLN1, RPL21, NTRK2, SGMS2, PTPRG, FUS, GNL1, KTN1, STAT3, SLC3A2, GLT8D2, EFEMP2, MARVELD1, DAD1, EEF1B2, ZNF638, TPT1, GLRX, B2M, CD248, PDGFRA, PRRC2C, LYNX1, IDS, BHLHE41, IFI27, ANK3, BUD31, STK38L, MAGT1, VCP, WASHC3, PARK7, ITGB5, LUC7L3, EIF4G1, TIMM10, ANGPTL5, NME3, SH3BGRL3, LTBP3, LOX, FGF2, XG, CSNK2B, NDUFB6, SGCD, IFI16, AXL, PLXND1, LPP, SOD3, SAMD11, PLEKHA4, UBXN1, PALMD, PHTF2, ABL1, POMP, KRT10, NDUFA1, COPG1, EMC10, MSRB2, MRC2, SAMD4A, ZNF704, PCOLCE, UAP1, SEMA3C, GPNMB, ARFGAP3, NACA, BRD4, NPC2, CXCL12, SLC6A6, MATN2, PHOSPHO1, S100A6, NDUFV1, SPPL2A, NFATC4, SQLE, CDH13, TSPAN4, CHMP2A, TLE5, NDUFS7, PSMA2, ST6GAL1, ADGRA2, BCL3, PSMB1, FKBP7, ANPEP, GFPT1, BIRC2, TPBG, CAP1, BASP1, SPTBN1, LSM3, ZC3HAV1, PLXNA3, HNRNPH1, PODN, SRSF7, SEM1, FNDC1, RPS7, SELENOK, PPFIBP1, PSMB2, COL12A1, PDK4, PDGFA, SORBS2, TEX264, PHLDA3, LMBRD1, MTHFD1L, DDX3Y, CDV3, RPS21, PGM1, CMKLR1, DIXDC1, DCXR, FAM89B, COPB1, DPYSL3, PDLIM4, EFEMP1, MT1X, SOX5, ABHD2, AURKAIP1, ACTR2, SFRP2, RPLP2, PLPP1, RPLP1, AHNAK2, ZEB2, MT-ND5, SRSF6, RPS27, MED15, SOX9, TNFAIP2, NDUFS8, GNG12, GPRC5A, LIMS2, DNAJC8, RPL37, CBX5, DUSP1, CCDC6, COL6A1, TAPBP, DMPK, PRUNE2, SYNPO, RSU1, MRPL52, MBD3, TM4SF1, MYL6B, ITGA1, SKP1, GALNT2, ERGIC3, TNFRSF10D, TMBIM6, COL9A3, MYOF, STAT6, ENPP1, SCUBE1, SHC4, CFD, PSMB4, CREB5, DLX5, EIF3D, MAP3K2, TNNT3, MT-CO1, HSPA13, SELENOS, GLT8D1, ACADVL, MYADM, GLIPR2, IL32, SLC39A8, CALM3, BMPR2, CAMSAP2, GADD45GIP1, DIRAS1, IL13RA1, ELN, P3H1, ESYT2, HEXIM1, COX17, DNAJA4, ALDH2, LMO4, ACKR3, CSPG4, LAMB2, CENPX, TSEN34, JDP2, YPEL2, RPL17, PSAP, MTDH, SERPINB1, HYOU1, ELK3, PSMB3, SLC7A2, OSR2, PDIA6, CD99, B4GALT1, RPS3A, FUCA2, GGT5, CBLB, PRKCA, UXT, CLIC1, EFHD1, SCAF11, CERCAM, HLA-A, GABARAP, CDC50A, SAV1, TAF10, FBLN1, C12orf75, MT-ND3, RSRP1, TNRC6B, CLTC, SELENOP, TRA2A, CHPF2, SELENBP1, TUBA1C, ALDH6A1, MEF2D, ZYX, IQSEC1, LSP1, SF3B2, NAV1, SYNE1, CNIH1, SSBP4, UCP2, POLE4, LASP1, COG6, CD74, SPATA20, OSMR, BMP4, CLEC3B, MPST, ATP6V1F, PSME1, CNN3, TCEAL3, KLF13, SELENOF, TMSB10, JUND, BOC, UGGT2, TNFRSF11B, ANXA11, NENF, KLF2, PLAUR, NUCLEOLIN, PTP4A2, CHD3, BCL6, TMEM147, RAB1A, PTPN14, NFATC2, AUTS2, PTGES3, MAFB, ERO1A, GPAA1, ATP5ME, PLS3, PNRC2, MAGOH, C1GALT1, NECTIN4, PGAM1, ARL2, FSTL1, NDUFB5, TPM1, UBL5, GPX4, HSBP1, INTS6, RPL19, RPN1, FZD8, NAMPT, PPL, RNF103, MT-ATP6, COL4A1, PTRHD1, EIF4G2, ROCK1, PHC2, RPL30, AKT3, SERPINF1, ITGA5, LRRFIP1, PLEKHM2, SNRPD1, FRZB, ATP5F1D, SFT2D2, JAG1, TWSG1, TNFRSF12A, LRRC8C, BBX, TMED7, ST3GAL1, TNXB, IP6K2, SNRPB, PDIA4, FAM3C, ARIH1, CTSK, SERPINE1, EPB41L2, PSIP1, NBL1, OSTC, PLIN3, NOL3, SPON2, APOC1, DYNLT1, CHPF, C1S, SERP1, CHCHD10, IL6R, APLNR, SGCE, TCEAL2, SESTD1, MMP2, FXYD1, ANXA4, TMEM230, GFPT2, HMGN1, PPP1R14C, NDUFB11, RBX1, POLR2A, GDF10, ABCA5, ARHGDIA, GPBP1, SDK2, COX5B, BAX, CILP2, COX7B, AP3S1, SQSTM1, C10orf105, C11orf96, ESD, PMEPA1, RPL8, SELENON, RPL12, TMF1, MPRIP, HNRNPDL, RUNX1T1, HEXA, LUC7L2, ZNF385A, LSM7, ANXA5, NFATC1, RPL14, NDUFA6, RNF7, OLFML3, FRY, VSIR, CARHSP1, MEPCE, CPE, APEX1, PPA1, RPL23A, SDHD, MGLL, SNRPD3, RPL39, ATL3, SMARCD2, SEC61B, ATF3, KDELR2, SSR4, MYC, STING1, CALD1, DDIT4, S100A4, HSP90AB1, DTD1, POGZ, EPS8, H1-10, SLC39A14, CDC42, NREP, OS9, FBN1, CTSL, LRRN4CL, FOXP1, TMEM119, TOR1AIP1, RAB10, SPINT2, RPL27A, TNS1, SNRPG, BRD2, N4BP2L2, TXN, RAI14, PIN4, HMGB2, PICALM, SDCBP, VAPA, ANAPC16, ODC1, PPFIA1, DDX3X, ITGB8, HP1BP3, UBE2I, PLEC, FYN, FBXW5, RPS6, XBP1, RPS13, FBXO2, TWIST1, BNIP3L, GAP43, NDUFB1, GPSM1, RBMX, CLU, PPP1CB, POLR1D, ABCA1, ANKRD10, MAFK, ENAH, PCOLCE2, SKI, LIMCH1, PGLS, FAM120A, CDK16, PINK1, NUMA1, GEM, MAFF, EIF4H, ADCY3, UBE2K, DEK, UFC1, C19orf53, OAZ1, COQ10B, TPI1, GSN, KMT2A, GNAS, BTF3, IDI1, SMOC1, SNX9, AMTN, RAB11FIP5, DAB2, NDFIP1, SEC22B, SEMA3E, DNAJC3, SLC1A5, CPAMD8, BAG3, GOLGA2, CAVIN3, ICAM1, ANTXR2, ARL1, CLCN7, EIF5, SEC61G, MAGED2, COPS9, HLA-E, CAPG, RWDD1, MDK, MAP4K4, BIN1, SLC22A17, AK1, H3-3B, SHMT2, CALCOCO1, TNFRSF14, TUBB, RBMS3, TNFRSF1A, PEBP1, SH3BP5, CIAO2B, PRDX4, CCN2, MBNL1, PCBP1, VPS51, HSPA8, PTMA, TGFB1I1, DSTN, ATP2B1, SERPINA1, PROS1, MFAP4, AKAP13, RERE, SLC2A4RG, HHIPL1, CLSTN1, RPL23, HAX1, NPTN, MDH2, CHAD, MGP, PSMA1, TPM3, SEC13, GNG11, LGMN, TPPP3, KPNB1, FKBP5, LHFPL6, RGS3, COLGALT1, IKBIP, UBE2S, HSPA5, DDX17, GSTM3, MICAL2, TECR, CFB, LGALS1, TMEM59L, DLGAP4, EMP3, COMP, SPSB3, TSC22D1, MAGED1, UFM1, HSD3B7, TMEM179B, C1orf21, DPM3, TNC, RBIS, TNFAIP6, IER5, PHLDB1, SLC7A8, CTNNB1, PYURF, KIF5B, PDLIM1, CAPN2, RPN2, DST, VCAN, CD81, ALDH3A2, TMOD1, EPS8L2, TMEM98, WSB1, SH3PXD2A, ADAMTS2, EIF3E, LAMC1, GTF2B, MED10, HERPUD1, LITAF, NR4A1, FRMD4B, PRSS23, HDLBP, MAP1B, RPL28, PMP22, FNDC3B, RCAN1, PFN1, GADD45B, JUN, SPP1, DYSF, FAXDC2, TSPAN2, ATP5PD, NFIL3, IGF2R, AKT1, NDUFS6, SSPN, NFKBIZ, CRIP1, DNASE2, DPT, IQGAP1, PPP1R10, RABAC1, UQCRC1, USP53, FAT1, RCN2, GALNT1, CDK2AP1, SPTSSA, CPQ, CXCL14, MT-CYB, NPDC1, FOXO1, TLE4, THBS1, RPL38, GOLIM4, GNPNAT1, COLGALT2, MRPL17, CYBA, SASH1, SPOCK1, RPS15A, ORMDL3, DEFB1, UQCR10, CD70, AMD1, PPIB, MSI2, RECQL, TUBA1A, ABCC9, TMEM45A, IPO7, ACTB, IDH3G, RGS16, JAK1, TMEM50A, ELOC, CANX, NR2F2, CDO1, SEC31A, ANGPTL1, RTL8A, NFIX, FAM180A, CYB5A, CLEC11A, ANAPC5, ROCK2, NT5C, SON, SNORC, HS3ST1, SAA2, AR, JMJD6, BLOC1S2, MELTF, ECHDC2, ATF4, SMIM26, GJA1, ZMYM2, ITM2B, SESN3, SIVA1, PKN1, TMEM176B, SERPING1, CRIM1, ARHGEF40, TAGLN2, CRISPLD2, RETREG2, LAMP1, RPS9, MXI1, COL16A1, RPL36A, FKBP1A, RAB13, S100A1, ITM2A, BCAT1, GADD45A, TSC22D3, NTAN1, NDRG2, NOVA1, SLC40A1, KLF9, TNRC6A, CAMK1D, HIGD2A, CLK1, COX7A1, BTG2, SAR1A, APRT, ARHGAP1, NDUFV2, FGL2, VAMP2, CTSA, S100A11, LRP10, ITPRIPL2, GOLGA8A, MAF1, TOMM7, TOMM5, ANGPTL2, SIRT1, TMEM59, RBM25, CENPB, CEP126, CHMP3, HIVEP2, SLC43A3, SAA1, SAMD4B, NOX4, DUT, MAZ, ITGA10, PLPP3, AP2S1, ABLIM1, ALDH9A1, RPL36AL, GNG5, ANK2, CCND1, DEPP1, CLEC18A, DDX21, DDX5, ATP5MF, MIDN, DYNC1H1, COX7A2, FTH1, SUN2, TACC1, MT1M, VTI1B, HSPH1, C1orf122, RPS5, PRP4K, MT1F, ATP5MJ, HMGN2, NDUFA12, FXYD6, QSOX1, SUSD2, EGR3, SLC25A5, ARPC5, COX6B1, PRRX1, EID1, SLC25A37, MXRA8, SERF2, KIF1C, SLC38A2, AKR1C1, LEPROT, SLC1A4, CD68, LTBP1, LAMTOR2, SPTY2D1, IGF1, PXDN, TRA2B, DIAPH1, CIRBP, SH3PXD2B, NMB, PTGER4, SLC16A1, LDLRAD4, ADCY2, GAPDH, PLOD1, ING1, DSE, KIFC3, EIF3H, B4GALT2, RAC1, GPC6, NRP2, LRRC15, COPRS, ACAP3, SPECC1, ZNF385D, ATP6AP1, MRPL41, EVL, PLXNB2, WNT5B, ZFP36L2, FBXW11, SNRPB2, COMMD6, SVEP1, LSM5, SMARCA2, SYNCRIP, NDUFAF3, VEGFA, GLI3, MTMR2, TCF7L2, NCOR2, ACTN1, CREG1, REXO2, SDC2, ZNF207, CHI3L1, IFITM1, MORF4L1, SERPINH1, TRAPPC2L, LRP3, APOD, ATP5PO, TMEM141, H2AX, RALY, TMEM214, NSA2, OGN, TIMP1, MYO1B, CCDC59, LSM2, PBRM1, NDUFAF2, FBLN2, CEBPB, POLR2H, EML3, SLC14A1, NEDD8, MRPL40, LTBP2, SUB1, PSMB5, SF3B6, ADM, TMEM47, ZFYVE21, MRGPRF, TMEM258, CCNL1, RAB6A, GINM1, SREBF1, CYSTM1, IER5L, NDUFA11, DVL1, GAS1, MYCBP2, EDF1, ANXA7, ALDOC, FAP, LAMP2, SCPEP1, SMIM19, RPL15, PTTG1IP, WNK1, HNRNPU, FHL1, FAM50A, MT-CO3, GRINA, GALNT18, TCEAL9, PALLD, CKB, PFDN5, SBDS, MYH9, MIF, CMPK1, EIF1, MAP3K8, ERF, CREB3L2, DPYSL2, SZRD1, TRPS1, RPS3, NDUFB8, MAP1A, PHF1, PURA, FAM114A1, ABR, FSCN1, GABARAPL1, SPARCL1, SERPINE2, RPL41, HLA-C, TGFB3, MAP7D3, AKR1C3, CTSZ, ZBTB20, PRRX2, HNRNPM, NDUFAB1, NUFIP2, H4C3, SCAND1, SLC4A2, GLUL, MFGE8, ECM2, RPL32, CNOT8, MAP4, ARPC3, ATP8B2, DECR1, NXF1, PLEKHA1, INAFM1, KHDRBS1, CD276, TMEM205, CYCS, CNPY2, CRTAC1, VPS28, FAM162A, HSP90AA1, SND1, ID2, NAA38, VAMP5, PUM1, TTC9, SURF4, CSF1, CDON, GPI, CTSD, PACSIN2, COPE, DUSP23, EMP1, NDUFC1, ITIH5, ACLY, COL1A1, SMTN, S100B, C2CD2, ANGPTL4, CRISPLD1, HNRNPUL1, CDH11, PRDX5, METAP2, CSGALNACT2, NT5E, TMBIM4, RPL7, ADAMTS6, COMMD1, SLC26A2, ATP5IF1, ATP6V0B, ISLR, ARPC2, ERGIC1, PTGES, TAX1BP3, ECH1, PRG4, AHNAK, ERRFI1, KIAA0930, TRIM22, NAP1L4, CMBL, NDUFA3, RBM8A, ADAMTS1, CTDNEP1, LAG3, COA3, NDUFB3, SGCB, C15orf61, GNS, SCN4B, CD55, CCT6A, RPL7A, NBDY, MEF2A, KCNN4, NR4A2, HES4, RAB31, PET100, SARAF, MPHOSPH8, ATP5F1E, AHR, CKS2, METRNL, SRSF9, ZNF358, RFLNB, DNAJC15, TMEM204, VIM, ANTXR1, WASF2, WBP2, TAGLN, RPS14, MRPL36, EMILIN1, ZNF706, ADH5, SACS, HSPA1A, FILIP1L, CTR9, HNRNPR, RPL11, EGFR, RPL22L1, ABI3BP, HDGF, TFG, CDKN1A, ARLN, BANF1, HNRNPA2B1, CLIC4, PSMB6, DSG2, SPCS1, SPRYD3, A4GALT, WDR83OS, TOMM20, EVA1B, ARL6IP1, MSN, NFKBIA, SCRG1, CD63, TMEM109, JTB, STEAP2, PLSCR1, DSP, MRPL33, MPV17, BTG1, PDIA3, ADCY7, TGFBR2, RPL4, HMOX1, RARRES1, CALR, KLF4, CUX1, S100A16, KREMEN1, PAIP2, PCBD1, ENO1, MMP23B, HNRNPF, RPS24, PABPC1, MAP1LC3A, PA2G4, MT2A, SELENOW
